Paper: PMC10094844
Gene lists read by software from the paper's tables and supplementary files (Rummagene). Names were converted to human gene symbols, whatever the organism studied; row order is not kept.

Column: jcm-12-02714.nxml--Gen
Caption: calcium and phosphate. In this way, we can distinguish the calcipenic and phosphopenic forms (**Table 2**)  Characteristics of renal phosphate wasting disordersPHEXFGF23DMP1ENPP1FAM20cFGFR1SLC34A3α-KLOTHO
Genes (6): DMP1, ENPP1, FGF23, FGFR1, PHEX, SLC34A3
